Paper: PMC5965345
Source: Rummagene, which extracts columns of genes from supplementary tables. Genes are given as human symbols even where the study used another organism, and not in the table's order.

Column: FNR-62-1384.nxml--Gene
Caption: the manufacturer’s instructions. The primer sequences that used for semiquantitative RT-PCR are shown in **Table 1**  Primer sequences used for semiquantitative RT-PCRPPAR-γFasUCP2L-FABPGPAT3MTTPGAPDH
Genes (5): UCP2, GPAT3, MTTP, FABP1, GAPDH
